Paper: PMC9252801
Gene lists read by software from the paper's tables and supplementary files (Rummagene). Names were converted to human gene symbols, whatever the organism studied; row order is not kept.

Column: gkac278.nxml--Unnamed_0
Caption: Table **4**  Quantitative comparison of interpretable attention; cross-validationKL Div (↓ is better)SPTMMTCHTHNLSNESPTSGPI
Genes (8): TH, PHGDH, NES, MCAT, GPI, TFF2, C4B, PTS
